Paper: PMC9715670
Source: Rummagene, which extracts columns of genes from supplementary tables. Genes are given as human symbols even where the study used another organism, and not in the table's order.

Column: 41523_2022_493_MOESM1_ESM.pdf-1-Unnamed_0
Caption: of pCR rates in the ganetespib (n = 93) versus control arms (n = **1**)  Supplementary Information
Genes (13): CDC37, DNAJB1, HSP90AA1, HSP90AB1, HSP90B1, HSPA1A, HSPA1L, HSPA4, NR3C1, STIP1, TRAP1, UGT1A6, UGT1A8
